Paper: PMC4169240
Source: Rummagene, which extracts columns of genes from supplementary tables. Genes are given as human symbols even where the study used another organism, and not in the table's order.

Column: pgen.1004620.s004.pdf-0-Gene
Caption: that were present at low levels of heteroplasmy in both tissues (Table S2 and **Table S3**)  Mitochondrial DNA (mtDNA) mutations detected by Ion Torrent Next Generation Sequencing in human buccal epithelium.(PDF)  Click here for additional data file
Genes (10): MT-ATP6, MT-CO1, MT-CO3, MT-CYB, MT-ND1, MT-ND2, MT-ND3, MT-ND4, MT-ND4L, MT-ND5

Column: pgen.1004620.s004.pdf-1-Gene
Genes (7): MT-ATP6, MT-CO1, MT-CO3, MT-CYB, MT-ND1, MT-ND4, MT-ND5

Column: pgen.1004620.s003.pdf-0-Gene
Caption: detected 109 mutations present at >0.8% heteroplasmy. All detected mtDNA variants are detailed in **Table S2**  Mitochondrial DNA (mtDNA) mutations detected by Ion Torrent Next Generation Sequencing in human colonic epithelium.(PDF)  Click here for additional data file
Genes (9): MT-ATP6, MT-ATP8, MT-CO1, MT-CYB, MT-ND1, MT-ND2, MT-ND4, MT-ND5, MT-ND6

Column: pgen.1004620.s003.pdf-1-Gene
Genes (12): MT-ATP6, MT-CO1, MT-CO2, MT-CO3, MT-CYB, MT-ND1, MT-ND2, MT-ND3, MT-ND4, MT-ND4L, MT-ND5, MT-ND6

Column: pgen.1004620.s003.pdf-2-Gene
Genes (8): MT-CO1, MT-CO2, MT-CO3, MT-CYB, MT-ND2, MT-ND4, MT-ND4L, MT-ND5
